Source: Rummagene, which extracts columns of genes from supplementary tables. Genes are given as human symbols even where the study used another organism, and not in the table's order.

Genes (5): APOB, ITGB1, MMP9, SERPINE1, SPP1
Column: v1.xml-Table_2-Protein

Genes (5): COL1A1, COL5A1, ITGB3, MMP2, THBS1
Column: v1.xml-Table_3-Protein

Paper: PMC13653911
